Paper: PMC6504231
Gene lists read by software from the paper's tables and supplementary files (Rummagene). Names were converted to human gene symbols, whatever the organism studied; row order is not kept.

Column: elife-45501-supp2.xlsx-Supplementary_Tables_HKM_vs_HKM-symbol
Caption: whether or not cells were exposed to heat-killed S. aureus (HKSA) (Figure 3C and **Supplementary file 2**)  RNA-Seq was performed on highly purified human neutrophils incubated for 4 or 24 hr with PBS or IL-21 in the absence or presence of heat-killed S. aureus
Genes (34): H1-2, HSD11B1, CD93, SLCO4A1, GZMA, CCL2, ENPP2, CEMIP, GZMB, CD302, RPL17-C18orf32, HEG1, GBP1, LILRA3, MME, PRF1, CD163, SLC39A8, GNLY, ARNT2, ARRDC3, CTSL, C1QC, H2BC5, NRP1, TNIP3, CD36, HS3ST1, IFNG, TRIM25, SLC16A6, CXCR2, GTF2H2C_2, MAP1LC3B2
